Source: Rummagene, which extracts columns of genes from supplementary tables. Genes are given as human symbols even where the study used another organism, and not in the table's order.

Genes (13): ACTL6B AP2M1 ARF3 CADM3 DNM1 KLHDC3 MCHR1 PIN1 PPME1 RBP4 SLC22A17 SYP USP11
Column: 41598_2020_79740_MOESM2_ESM.xlsx-FGCN_from_AD_and_Normal_samples-N8
Caption: between the AD and control samples using a formula modified from Lui et al. **2**  Supplementary Table 2

Genes (12): CENPB DNM2 LHPP LIPE MAP3K11 PRKCSH RHOG SHROOM1 SLC48A1 SOX10 TPRN VWA1
Column: 41598_2020_79740_MOESM2_ESM.xlsx-FGCN_from_AD_and_Normal_samples-N9
Caption: between the AD and control samples using a formula modified from Lui et al. **2**  Supplementary Table 2

Genes (542): AASDHPPT ACOT7 ACP1 ACTR10 ACTR3B ADAM22 ADAM23 AFG3L2 AGK AKAP11 AKAP6 AMN1 AMPH ANK2 ANKMY2 ANKRD46 ANO5 ANXA6 AP2M1 AP3M2 APMAP ARAP1 ARHGEF3 ARHGEF9 ARL6 ARL6IP1 ARL8B ARMCX1 ARPC5L ASAH2B ASNS ATAD1 ATG5 ATL1 ATP1A1 ATP2A2 ATP2B1 ATP2B3 ATP6AP2 ATP6V1A ATP6V1B2 ATP6V1C1 ATP6V1D ATP6V1E1 ATP6V1G2 ATP8A2 ATRN ATRNL1 ATXN7L3B AUH AVL9 B3GALNT1 B4GALT6 BAG4 BASP1 BBS7 BCAS2 BEX1 BEX2 BEX4 BEX5 BLOC1S2 BLTP3B BMERB1 BSCL2 BTBD10 BTF3L4 BTRC C11orf87 C1orf216 C2CD5 C2orf80 C3orf80 C5orf22 CA10 CAB39 CACNA2D1 CACNA2D3 CADPS CALM1 CAMK4 CAND1 CAP2 CCK CCSAP CCT6A CCT8 CD200 CDH18 CDK14 CDK5 CEP15 CERS6 CHIC1 CHL1 CHM CHN1 CIAPIN1 CISD1 CLTC CMAS CNKSR2 CNRIP1 COPS3 COPS4 COPS8 COX5A COX6C COX7A2L COXFA4 CRBN CRYM CUL1 CYCS CYRIA CYRIB DCAF6 DCLK1 DDX1 DDX25 DIRAS2 DLG3 DLGAP1 DMXL2 DNAJA2 DNAJB14 DNAJC6 DNM1 DNM1L DNM3 DOCK3 DPP10 DSTN DYNC1I1 DYNC1LI1 DYNLT3 DYRK1A DZIP3 EBNA1BP2 EEF1E1 EEIG2 EHD3 EID2 EIF1B EIF4A2 EIF4E3 EIF5A2 ELAVL2 ELAVL4 ELMOD1 ELOVL4 ENC1 ENO2 ENTPD3 ENTPD4 EPB41L3 EPDR1 EPHA4 EPHX4 EPM2AIP1 ERLEC1 EXOC8 FAM169A FAM216A FAM220A FAM3C FAXC FBXL2 FBXO28 FBXO34 FBXW7 FEM1B FGF12 FGF14 FH FIG4 FLRT3 FOCAD FRMPD4 FRRS1L FRY FUNDC1 G3BP2 GABARAPL1 GABRA1 GABRA4 GABRG2 GAD1 GALNT11 GAP43 GDAP1 GHITM GLRB GLS GLS2 GLT1D1 GNG3 GOT1 GOT2 GPD1L GPI GPR158 GPR22 GPRASP1 GPRASP3 GRIA2 GRIA4 GRIN2A GRM5 GSK3B GSTA4 HACE1 HCN1 HEATR5B HECTD1 HENMT1 HERC1 HINT1 HLF HPRT1 HSPA12A HYCC2 IARS1 INA INPP4A INPP5F ISCA1 ISCU ITFG1 ITPR1 JAZF1 KALRN KCND2 KCNIP4 KCNJ3 KCNQ3 KCNQ5 KIAA0513 KIAA1549L KIFAP3 KLC1 KLHL7 KRT222 LDB2 LGALSL LMBRD2 LMO4 LMTK2 LNX1 LONRF2 LRP11 LRPPRC LRRC8B LSM11 LYSMD2 LZTFL1 MAGEE1 MAL2 MAP2K4 MAPK10 MAPK6 MAPK9 MARK1 MAT2B MATR3 MCF2 MDH1 MEAF6 MICU1 MKKS MLLT11 MOAP1 MORF4L2 MPC2 MPP1 MRPL3 MRPS30 MRPS35 MSH2 MTMR6 MTX2 MYCBP2 MYH10 MYO5A NAA20 NAP1L2 NAP1L3 NAP1L5 NAPB NAPG NARS1 NBEA NCALD NCEH1 NDEL1 NDFIP1 NDFIP2 NDRG3 NDRG4 NDUFA5 NDUFAB1 NDUFAF4 NECAP1 NEGR1 NELL1 NELL2 NETO1 NIF3L1 NKIRAS1 NKRF NLK NME1 NMNAT2 NPTN NRCAM NRN1 NRSN1 NRXN1 NRXN3 NSG1 NUDT11 NUDT21 OAT OBI1 OCIAD1 OCRL OLA1 OLFM3 OPA1 OPCML ORC4 ORC5 OXCT1 OXR1 PAFAH1B1 PAK1 PCDH7 PCMT1 PCSK1 PCSK2 PDHX PDP1 PEG3 PEX11B PFKM PFN2 PGAM1 PGAP4 PGK1 PHLPP2 PIK3CB PIP5K1B PITHD1 PJA2 PLCL2 PLEKHB2 PLK2 PNMA1 PNMA2 POLR2B POLR2K PPIA PPM1H PPM1L PPME1 PPP2CA PPP2R2B PPP3CB PREP PREPL PRICKLE1 PRKACB PRKAR1A PRKAR2B PRKCE PRPS2 PSMA1 PSMD12 PSMD14 PTDSS1 PTPRO R3HDM1 RAB11A RAB1A RAB22A RAB2A RAB39B RAB3C RAB6A RAB6B RAB9B RABGAP1L RALYL RANBP6 RANBP9 RAPGEF2 RBFOX2 RCAN2 REEP1 REEP5 REPS2 RFK RGS4 RGS7 RLIM RNF128 RNF175 RNF41 RNFT2 RNMT RNPEPL1 RPS6KC1 RRAGA RTCA RTN1 RTN3 RTN4 RWDD2A SAMD12 SCAI SCAMP1 SCG5 SCN2A SCN2B SCOC SDR16C5 SEC23A SEH1L SERPINI1 SGTB SH3BGRL2 SH3GL2 SLC12A5 SLC16A14 SLC25A12 SLC25A14 SLC25A3 SLC25A32 SLC25A4 SLC25A40 SLC25A46 SLC2A13 SLC30A9 SLC39A10 SLC4A1AP SLC9A6 SLITRK4 SMAP2 SMIM13 SMIM43 SMYD2 SNAP25 SNAP91 SNRPN SNX10 SPIN1 SS18L1 SSX2IP STAT4 STAU2 STMN2 STXBP1 STXBP5L STYK1 SUCLA2 SULT4A1 SUMO1 SV2A SV2B SYBU SYN2 SYNJ1 SYT1 SYT13 SYT4 TAFA2 TAGLN3 TBC1D30 TBC1D9 TCEAL1 TCEAL7 TERF2IP THOC7 THYN1 TIMM17A TLK1 TM2D3 TMEM14A TMEM178B TMEM70 TMX3 TMX4 TOMM20 TPD52 TPI1 TRAPPC6B TRIM23 TRIM37 TRUB1 TSPAN13 TSPAN5 TSPYL1 TSPYL4 TSPYL5 TUBA4A TUSC3 UBA5 UBE2K UBE2N UBE2QL1 UBE2T UBE2V2 UBQLN1 UBR3 UCHL1 UCHL5 UNC80 UQCRC2 UQCRH USP14 USP33 VDAC1 VDAC2 VDAC3 VPS35 VPS36 VSNL1 VSTM2A VTA1 WASF1 WDR47 WDR7 XK YPEL5 YWHAG YWHAH YWHAZ ZDHHC17 ZNF25 ZNF365 ZNF711 ZYG11B
Column: 41598_2020_79740_MOESM11_ESM.xlsx-network_hubGenes-AD_Hub_Genes
Caption: AD samples. We identified 136 genes for each case (Supplementary Fig. 6; Supplementary Table **14**)  Supplementary Table 14

Genes (133): ADAM23 AFG3L2 ANK2 APMAP ARAP1 ARHGEF3 ARL6 ARL6IP1 ASNS ATP2B3 ATP8A2 ATRNL1 B4GALT6 BBS7 BSCL2 C2CD5 C2orf80 C5orf22 CA10 CACNA2D1 CACNA2D3 CAMK4 CCK CCSAP CDH18 CDK14 CDK5 CNKSR2 COX5A COX6C COX7A2L CRYM DDX25 DIRAS2 DNAJC6 DNM3 EHD3 EIF5A2 ELAVL2 ELAVL4 ENTPD3 EPB41L3 EPHX4 EPM2AIP1 EXOC8 FAM216A FBXW7 FGF14 FIG4 FLRT3 FOCAD FRRS1L FRY FUNDC1 GALNT11 GAP43 GLS2 GNG3 GPD1L GPI GRIA2 HERC1 HYCC2 INA KCND2 KCNJ3 KCNQ3 MAPK6 MCF2 MICU1 MPP1 MYCBP2 MYH10 NAA20 NARS1 NEGR1 NETO1 NLK NME1 NRN1 NRSN1 NRXN1 NRXN3 NSG1 NUDT11 OBI1 ORC5 PCDH7 PCSK1 PCSK2 PEG3 PGAP4 PHLPP2 PIP5K1B POLR2K PPME1 PPP2R2B PRICKLE1 PSMD12 PTDSS1 PTPRO R3HDM1 RALYL RBFOX2 RCAN2 RNF128 RNFT2 RNMT RPS6KC1 SAMD12 SCN2B SCOC SDR16C5 SMAP2 SMIM13 SMYD2 SS18L1 STAT4 STYK1 SV2A SYN2 SYT1 TAGLN3 TBC1D30 TERF2IP TPD52 TPI1 TSPAN5 UNC80 USP33 VSTM2A WASF1 ZNF365
Column: 41598_2020_79740_MOESM11_ESM.xlsx-network_hubGenes-AD_gained_Hub_Genes
Caption: AD samples. We identified 136 genes for each case (Supplementary Fig. 6; Supplementary Table **14**)  Supplementary Table 14

Genes (545): AAGAB AASDHPPT ABL1 ACOT7 ACP1 ACSL3 ACTR10 ACTR3B ADAM22 AGK AKAP11 AKAP6 AMN1 AMPH ANKMY2 ANKRD46 ANO5 ANXA6 AP2M1 AP3M2 ARFGEF2 ARHGAP20 ARHGEF1 ARHGEF9 ARL1 ARL8B ARMCX1 ARPC5L ASAH2B ASH2L ATAD1 ATG5 ATL1 ATP1A1 ATP2A2 ATP2B1 ATP6AP1 ATP6AP2 ATP6V1A ATP6V1B2 ATP6V1C1 ATP6V1D ATP6V1E1 ATP6V1G2 ATRN ATXN10 ATXN7L3B AUH AVL9 AZIN1 B3GALNT1 BAG4 BASP1 BCAS2 BEX1 BEX2 BEX4 BEX5 BLOC1S2 BLTP3B BMERB1 BMPR2 BRMS1L BRWD1 BTBD10 BTF3L4 BTRC BZW2 C11orf87 C1orf216 C3orf80 CAB39 CACNB2 CADPS CALM1 CAND1 CAP2 CCNC CCNDBP1 CCT6A CCT8 CD200 CDC37L1 CEP15 CERS6 CHIC1 CHL1 CHM CHN1 CIAPIN1 CISD1 CLSTN3 CLTC CMAS CNOT7 CNRIP1 COPS2 COPS3 COPS4 COPS5 COPS7A COPS8 COXFA4 CRBN CSNK2A1 CUL1 CUL2 CYCS CYRIA CYRIB DCAF6 DCK DCLK1 DDX1 DLAT DLD DLG3 DLGAP1 DMXL2 DNAJA2 DNAJB14 DNAJC19 DNAJC5 DNM1 DNM1L DOCK3 DPP10 DSTN DYNC1I1 DYNC1LI1 DYNLT3 DYRK1A DZIP3 EBNA1BP2 EEF1E1 EEIG2 EID1 EID2 EIF1B EIF4A2 EIF4E3 ELMOD1 ELOVL4 ENC1 ENO2 ENTPD4 EPDR1 EPHA4 ERLEC1 EXOC6 FAM169A FAM20B FAM220A FAM3C FAXC FBXL2 FBXO28 FBXO3 FBXO34 FBXO9 FBXW4 FEM1B FGF12 FH FRMPD4 G3BP2 GABARAPL1 GABRA1 GABRA4 GABRG2 GAD1 GDAP1 GFPT1 GHITM GLOD4 GLRB GLS GLT1D1 GNL3 GOT1 GOT2 GPR158 GPR22 GPRASP1 GPRASP3 GRIA4 GRIN2A GRM5 GRSF1 GSK3B GSKIP GSTA4 H2AZ1 HACE1 HCCS HCN1 HEATR5B HECTD1 HENMT1 HINT1 HLF HMGCLL1 HNRNPA0 HPRT1 HSPA12A HSPA13 IARS1 IFT57 IMMT INPP4A INPP5F INSIG2 IPO5 ISCA1 ISCU ITFG1 ITPR1 JAZF1 KALRN KCNIP4 KCNQ5 KCNV1 KIAA0513 KIAA1549L KIF3C KIFAP3 KLC1 KLHDC2 KLHL12 KLHL7 KRAS KRT222 LDB2 LGALSL LIG4 LMBR1 LMBRD2 LMO4 LMTK2 LNX1 LONRF2 LRP11 LRPPRC LRRC8B LSM11 LYSMD2 LZTFL1 MAD2L1 MAGEE1 MAGEH1 MAL2 MAP2K1 MAP2K4 MAP3K11 MAPK10 MAPK8 MAPK9 MARK1 MAT2B MATR3 MAVS MDH1 MDH2 MEAF6 METAP1 MKKS MLLT11 MMADHC MOAP1 MOB4 MORF4L1 MORF4L2 MPC2 MRPL3 MRPL35 MRPS30 MRPS35 MSH2 MTMR6 MTX2 MYO5A NAA30 NAP1L2 NAP1L3 NAP1L5 NAPB NAPG NBEA NCALD NCEH1 NCKAP1 NDEL1 NDFIP1 NDFIP2 NDRG3 NDRG4 NDUFA5 NDUFAB1 NDUFAF4 NDUFB6 NDUFC2 NECAP1 NELL1 NELL2 NIF3L1 NIPA2 NKIRAS1 NKRF NMNAT2 NPTN NRBF2 NRCAM NUDT21 OAT OCIAD1 OCRL OLA1 OLFM3 OPA1 OPCML ORC4 OXCT1 OXR1 PAFAH1B1 PAK1 PAK4 PCMT1 PDHX PDP1 PEX11B PFKM PFN2 PGAM1 PGK1 PIK3CB PITHD1 PITPNA PJA2 PLCL2 PLEKHB1 PLEKHB2 PLK2 PMPCB PNMA1 PNMA2 POLR2B PPIA PPM1H PPM1L PPP1R12A PPP1R2 PPP2CA PPP3CB PREP PREPL PRKACB PRKAR1A PRKAR2B PRKCE PRKCSH PRNP PRPS2 PRR14 PSMA1 PSMD14 PTPRN2 RAB11A RAB1A RAB22A RAB2A RAB39B RAB3A RAB3C RAB6A RAB6B RAB9B RABGAP1L RAD23B RAN RANBP6 RANBP9 RAPGEF2 RASA1 RBCK1 RBM18 RCN2 REEP1 REEP5 REPS2 RFK RGS4 RGS7 RLIM RNF11 RNF175 RNF41 RNF6 RNPEPL1 RRAGA RSL24D1 RTCA RTN1 RTN3 RTN4 RWDD2A SACM1L SAE1 SCAI SCAMP1 SCAMP2 SCAMP5 SCG5 SCN2A SEC23A SEH1L SERPINI1 SGTB SH3BGRL2 SH3GL2 SKP1 SLC12A5 SLC16A14 SLC1A1 SLC25A12 SLC25A14 SLC25A3 SLC25A32 SLC25A4 SLC25A40 SLC25A46 SLC27A1 SLC2A13 SLC30A9 SLC35B4 SLC39A10 SLC4A1AP SLC6A15 SLC9A6 SLITRK4 SLITRK5 SLU7 SMIM43 SMYD3 SNAP25 SNAP91 SNRPN SNX10 SORBS3 SPIN1 SPRYD3 SRD5A1 SSX2IP STAMBPL1 STAU2 STMN2 STRAP STXBP1 STXBP5L SUCLA2 SULT4A1 SUMO1 SV2B SVOP SYBU SYNJ1 SYP SYT13 SYT4 SZRD1 TADA1 TAFA2 TBC1D9 TCEAL1 TCEAL7 THOC7 THYN1 TIMM17A TLK1 TM2D2 TM2D3 TMEM14A TMEM178B TMEM183A TMEM65 TMEM70 TMOD2 TMX3 TMX4 TOMM20 TOPBP1 TRAPPC6B TRIM23 TRIM37 TRIM56 TRMT10C TRUB1 TSPAN13 TSPYL1 TSPYL4 TSPYL5 TUBA4A TUSC3 UBA5 UBE2K UBE2N UBE2QL1 UBE2T UBE2V2 UBE3C UBFD1 UBQLN1 UBR3 UCHL1 UCHL5 UGCG UGP2 UQCRC2 UQCRFS1 UQCRH USP14 VDAC1 VDAC2 VDAC3 VPS29 VPS35 VPS36 VPS41 VSNL1 VTA1 WASF2 WDR47 WDR7 XK YPEL5 YWHAG YWHAH YWHAZ ZBTB11 ZC3H15 ZCCHC24 ZDHHC17 ZFAND1 ZNF25 ZNF711 ZYG11B
Column: 41598_2020_79740_MOESM11_ESM.xlsx-network_hubGenes-Control_Hub_Genes
Caption: AD samples. We identified 136 genes for each case (Supplementary Fig. 6; Supplementary Table **14**)  Supplementary Table 14

Genes (136): AAGAB ABL1 ACSL3 ARFGEF2 ARHGAP20 ARHGEF1 ARL1 ASH2L ATP6AP1 ATXN10 AZIN1 BMPR2 BRMS1L BRWD1 BZW2 CACNB2 CCNC CCNDBP1 CDC37L1 CLSTN3 CNOT7 COPS2 COPS5 COPS7A CSNK2A1 CUL2 DCK DLAT DLD DNAJC19 DNAJC5 EID1 EXOC6 FAM20B FBXO3 FBXO9 FBXW4 GFPT1 GLOD4 GNL3 GRSF1 GSKIP H2AZ1 HCCS HMGCLL1 HNRNPA0 HSPA13 IFT57 IMMT INSIG2 IPO5 KCNV1 KIF3C KLHDC2 KLHL12 KRAS LIG4 LMBR1 MAD2L1 MAGEH1 MAP2K1 MAP3K11 MAPK8 MAVS MDH2 METAP1 MMADHC MOB4 MORF4L1 MRPL35 NAA30 NCKAP1 NDUFB6 NDUFC2 NIPA2 NRBF2 PAK4 PITPNA PLEKHB1 PMPCB PPP1R12A PPP1R2 PRKCSH PRNP PRR14 PTPRN2 RAB3A RAD23B RAN RASA1 RBCK1 RBM18 RCN2 RNF11 RNF6 RSL24D1 SACM1L SAE1 SCAMP2 SCAMP5 SKP1 SLC1A1 SLC27A1 SLC35B4 SLC6A15 SLITRK5 SLU7 SMYD3 SORBS3 SPRYD3 SRD5A1 STAMBPL1 STRAP SVOP SYP SZRD1 TADA1 TM2D2 TMEM183A TMEM65 TMOD2 TOPBP1 TRIM56 TRMT10C UBE3C UBFD1 UGCG UGP2 UQCRFS1 VPS29 VPS41 WASF2 ZBTB11 ZC3H15 ZCCHC24 ZFAND1
Column: 41598_2020_79740_MOESM11_ESM.xlsx-network_hubGenes-Control_gained_hub_genes
Caption: AD samples. We identified 136 genes for each case (Supplementary Fig. 6; Supplementary Table **14**)  Supplementary Table 14

Genes (516): AASDHPPT ACOT7 ACP1 ACTR10 ACTR3B ADAM22 ADAM23 AFG3L2 AGK AKAP11 AKAP6 AMN1 AMPH ANK2 ANKMY2 ANKRD46 ANO5 ANXA6 AP2M1 AP3M2 APMAP ARHGEF3 ARHGEF9 ARL6IP1 ARL8B ARPC5L ASAH2B ASNS ATAD1 ATG5 ATL1 ATP1A1 ATP2A2 ATP2B1 ATP2B3 ATP6AP2 ATP6V1A ATP6V1B2 ATP6V1C1 ATP6V1D ATP6V1E1 ATP6V1G2 ATP8A2 ATRN ATRNL1 ATXN7L3B AUH AVL9 B3GALNT1 B4GALT6 BAG4 BASP1 BBS7 BCAS2 BEX1 BEX2 BEX4 BEX5 BLOC1S2 BLTP3B BMERB1 BSCL2 BTBD10 BTF3L4 BTRC C11orf87 C1orf216 C2CD5 C2orf80 C3orf80 C5orf22 CA10 CAB39 CACNA2D1 CACNA2D3 CADPS CALM1 CAMK4 CAND1 CAP2 CCK CCSAP CCT6A CCT8 CD200 CDH18 CDK14 CDK5 CEP15 CERS6 CHL1 CHM CHN1 CIAPIN1 CISD1 CLTC CMAS CNKSR2 CNRIP1 COPS3 COPS4 COPS8 COX5A COX6C COX7A2L COXFA4 CRBN CRYM CUL1 CYCS CYRIA CYRIB DCAF6 DCLK1 DDX1 DDX25 DIRAS2 DLG3 DLGAP1 DMXL2 DNAJA2 DNAJB14 DNAJC6 DNM1 DNM1L DNM3 DOCK3 DPP10 DSTN DYNC1I1 DYNC1LI1 DYNLT3 DYRK1A EBNA1BP2 EEF1E1 EEIG2 EHD3 EID2 EIF1B EIF4A2 EIF4E3 EIF5A2 ELAVL4 ELMOD1 ELOVL4 ENC1 ENO2 ENTPD3 ENTPD4 EPB41L3 EPDR1 EPHA4 EPHX4 EPM2AIP1 ERLEC1 EXOC8 FAM169A FAM216A FAM220A FAM3C FAXC FBXL2 FBXO28 FBXO34 FBXW7 FEM1B FGF12 FGF14 FH FIG4 FLRT3 FOCAD FRMPD4 FRRS1L FRY FUNDC1 G3BP2 GABARAPL1 GABRA1 GABRA4 GABRG2 GAD1 GAP43 GDAP1 GHITM GLRB GLS GLS2 GLT1D1 GNG3 GOT1 GOT2 GPD1L GPI GPR158 GPR22 GPRASP1 GPRASP3 GRIA2 GRIA4 GRIN2A GRM5 GSK3B GSTA4 HACE1 HCN1 HEATR5B HECTD1 HENMT1 HERC1 HINT1 HLF HPRT1 HSPA12A HYCC2 IARS1 INA INPP4A INPP5F ISCA1 ISCU ITFG1 ITPR1 JAZF1 KALRN KCND2 KCNIP4 KCNJ3 KCNQ3 KCNQ5 KIAA0513 KIAA1549L KIFAP3 KLC1 KLHL7 LDB2 LGALSL LMBRD2 LMO4 LMTK2 LNX1 LONRF2 LRP11 LRPPRC LRRC8B LSM11 LYSMD2 LZTFL1 MAGEE1 MAL2 MAP2K4 MAPK10 MAPK6 MAPK9 MARK1 MAT2B MATR3 MCF2 MDH1 MEAF6 MICU1 MKKS MLLT11 MOAP1 MORF4L2 MPC2 MPP1 MRPL3 MRPS30 MRPS35 MTMR6 MTX2 MYH10 MYO5A NAA20 NAP1L2 NAP1L3 NAP1L5 NAPB NAPG NARS1 NBEA NCALD NCEH1 NDEL1 NDFIP1 NDFIP2 NDRG3 NDRG4 NDUFA5 NDUFAB1 NDUFAF4 NECAP1 NEGR1 NELL1 NELL2 NETO1 NIF3L1 NKIRAS1 NKRF NLK NME1 NMNAT2 NPTN NRN1 NRSN1 NRXN1 NRXN3 NSG1 NUDT11 NUDT21 OAT OBI1 OCRL OLA1 OLFM3 OPA1 OPCML ORC4 ORC5 OXCT1 OXR1 PAFAH1B1 PAK1 PCMT1 PCSK1 PCSK2 PDHX PDP1 PEG3 PEX11B PFKM PFN2 PGAM1 PGAP4 PGK1 PIK3CB PIP5K1B PITHD1 PJA2 PLCL2 PLEKHB2 PLK2 PNMA1 PNMA2 POLR2B POLR2K PPIA PPM1H PPM1L PPME1 PPP2CA PPP2R2B PPP3CB PREP PREPL PRKACB PRKAR1A PRKAR2B PRKCE PRPS2 PSMA1 PSMD12 PSMD14 PTDSS1 RAB11A RAB1A RAB22A RAB2A RAB39B RAB3C RAB6A RAB6B RAB9B RABGAP1L RALYL RANBP6 RANBP9 RAPGEF2 RBFOX2 RCAN2 REEP1 REEP5 REPS2 RFK RGS4 RGS7 RLIM RNF128 RNF175 RNF41 RNFT2 RNMT RNPEPL1 RPS6KC1 RRAGA RTCA RTN1 RTN3 RTN4 SCAI SCAMP1 SCG5 SCN2A SCN2B SCOC SDR16C5 SEC23A SEH1L SERPINI1 SGTB SH3BGRL2 SH3GL2 SLC12A5 SLC16A14 SLC25A12 SLC25A14 SLC25A3 SLC25A32 SLC25A4 SLC25A40 SLC25A46 SLC2A13 SLC30A9 SLC39A10 SLC4A1AP SLC9A6 SLITRK4 SMAP2 SMIM13 SMIM43 SMYD2 SNAP25 SNAP91 SNRPN SNX10 SPIN1 SSX2IP STAT4 STAU2 STMN2 STXBP1 STXBP5L STYK1 SUCLA2 SULT4A1 SUMO1 SV2A SV2B SYBU SYN2 SYNJ1 SYT13 SYT4 TAFA2 TAGLN3 TBC1D30 TBC1D9 TCEAL1 TCEAL7 TERF2IP THOC7 THYN1 TIMM17A TLK1 TM2D3 TMEM14A TMEM178B TMEM70 TMX3 TMX4 TOMM20 TPD52 TPI1 TRAPPC6B TRIM23 TRIM37 TRUB1 TSPAN13 TSPAN5 TSPYL1 TSPYL4 TSPYL5 TUBA4A TUSC3 UBA5 UBE2QL1 UBE2V2 UBQLN1 UBR3 UCHL1 UNC80 UQCRC2 UQCRH USP33 VDAC1 VDAC2 VDAC3 VPS35 VPS36 VSNL1 VSTM2A VTA1 WASF1 WDR47 WDR7 XK YPEL5 YWHAG YWHAH YWHAZ ZDHHC17 ZNF25 ZNF365 ZNF711 ZYG11B
Column: 41598_2020_79740_MOESM11_ESM.xlsx-network_hubGenes-Hub_gene_in_AD1_module
Caption: AD samples. We identified 136 genes for each case (Supplementary Fig. 6; Supplementary Table **14**)  Supplementary Table 14

Genes (120): ADAM23 AFG3L2 ANK2 APMAP ARHGEF3 ARL6IP1 ASNS ATP2B3 ATP8A2 ATRNL1 B4GALT6 BBS7 BSCL2 C2CD5 C2orf80 C5orf22 CA10 CACNA2D1 CACNA2D3 CAMK4 CCK CCSAP CDH18 CDK14 CDK5 CNKSR2 COX5A COX6C COX7A2L CRYM DDX25 DIRAS2 DNAJC6 DNM3 EHD3 EIF5A2 ELAVL4 ENTPD3 EPB41L3 EPHX4 EPM2AIP1 EXOC8 FAM216A FBXW7 FGF14 FIG4 FLRT3 FOCAD FRRS1L FRY FUNDC1 GAP43 GLS2 GNG3 GPD1L GPI GRIA2 HERC1 HYCC2 INA KCND2 KCNJ3 KCNQ3 MAPK6 MCF2 MICU1 MPP1 MYH10 NAA20 NARS1 NEGR1 NETO1 NLK NME1 NRN1 NRSN1 NRXN1 NRXN3 NSG1 NUDT11 OBI1 ORC5 PCSK1 PCSK2 PEG3 PGAP4 PIP5K1B POLR2K PPME1 PPP2R2B PSMD12 PTDSS1 RALYL RBFOX2 RCAN2 RNF128 RNFT2 RNMT RPS6KC1 SCN2B SCOC SDR16C5 SMAP2 SMIM13 SMYD2 STAT4 STYK1 SV2A SYN2 TAGLN3 TBC1D30 TERF2IP TPD52 TPI1 TSPAN5 UNC80 USP33 VSTM2A WASF1 ZNF365
Column: 41598_2020_79740_MOESM11_ESM.xlsx-network_hubGenes-Gain_of_Hub_in_AD1
Caption: AD samples. We identified 136 genes for each case (Supplementary Fig. 6; Supplementary Table **14**)  Supplementary Table 14

Genes (479): AASDHPPT ABL1 ACOT7 ACP1 ACSL3 ACTR10 ACTR3B ADAM22 AGK AKAP11 AMN1 AMPH ANKMY2 ANKRD46 ANO5 ANXA6 AP2M1 AP3M2 ARFGEF2 ARHGAP20 ARHGEF1 ARHGEF9 ARL1 ARL8B ARMCX1 ARPC5L ASH2L ATAD1 ATL1 ATP1A1 ATP2A2 ATP6AP1 ATP6AP2 ATP6V1A ATP6V1B2 ATP6V1C1 ATP6V1D ATP6V1E1 ATP6V1G2 ATRN ATXN10 ATXN7L3B AUH AVL9 B3GALNT1 BAG4 BASP1 BCAS2 BEX1 BEX2 BEX4 BLOC1S2 BLTP3B BMERB1 BMPR2 BTBD10 BTF3L4 BTRC BZW2 C11orf87 C3orf80 CADPS CALM1 CAND1 CAP2 CCNC CCNDBP1 CCT8 CD200 CEP15 CERS6 CHIC1 CHL1 CHM CHN1 CIAPIN1 CLTC CMAS CNOT7 CNRIP1 COPS2 COPS3 COPS4 COPS5 COPS7A COPS8 COXFA4 CRBN CSNK2A1 CUL1 CUL2 CYCS CYRIA CYRIB DCAF6 DCLK1 DDX1 DLAT DLG3 DLGAP1 DMXL2 DNAJA2 DNAJB14 DNAJC19 DNAJC5 DNM1 DNM1L DOCK3 DPP10 DSTN DYNC1I1 DYNC1LI1 DYNLT3 DYRK1A EBNA1BP2 EEF1E1 EEIG2 EID1 EID2 EIF1B EIF4A2 EIF4E3 ELMOD1 ELOVL4 ENC1 ENO2 ENTPD4 EPDR1 EPHA4 ERLEC1 EXOC6 FAM169A FAM20B FAM220A FAM3C FAXC FBXL2 FBXO28 FBXO3 FBXW4 FEM1B FGF12 FH FRMPD4 G3BP2 GABARAPL1 GABRA1 GABRG2 GDAP1 GFPT1 GHITM GLOD4 GLRB GLS GLT1D1 GNL3 GOT1 GOT2 GPR158 GPRASP1 GPRASP3 GRIA4 GRM5 GSK3B GSKIP GSTA4 HACE1 HCCS HCN1 HEATR5B HECTD1 HENMT1 HINT1 HLF HPRT1 HSPA12A HSPA13 IARS1 IMMT INPP4A INPP5F IPO5 ISCA1 ISCU ITFG1 ITPR1 JAZF1 KIAA0513 KIAA1549L KIF3C KIFAP3 KLC1 KLHL12 KLHL7 KRAS KRT222 LDB2 LGALSL LMBRD2 LMO4 LMTK2 LNX1 LONRF2 LRP11 LSM11 LYSMD2 LZTFL1 MAD2L1 MAGEE1 MAGEH1 MAL2 MAP2K1 MAP2K4 MAP3K11 MAPK10 MAPK9 MARK1 MAT2B MATR3 MAVS MDH1 MDH2 MEAF6 METAP1 MKKS MLLT11 MMADHC MOAP1 MOB4 MORF4L2 MPC2 MRPL3 MRPL35 MRPS35 MSH2 MTMR6 MTX2 MYO5A NAA30 NAP1L2 NAP1L3 NAP1L5 NAPB NAPG NBEA NCALD NCEH1 NCKAP1 NDEL1 NDFIP1 NDFIP2 NDRG3 NDRG4 NDUFA5 NDUFAB1 NDUFAF4 NDUFB6 NDUFC2 NECAP1 NELL1 NELL2 NIPA2 NKIRAS1 NKRF NMNAT2 NPTN NUDT21 OAT OCRL OLA1 OLFM3 OPA1 OPCML ORC4 OXCT1 OXR1 PAFAH1B1 PAK1 PAK4 PCMT1 PDHX PDP1 PEX11B PFKM PFN2 PGAM1 PGK1 PIK3CB PITHD1 PJA2 PLCL2 PLEKHB1 PLEKHB2 PLK2 PMPCB PNMA1 PNMA2 POLR2B PPIA PPM1H PPM1L PPP1R12A PPP1R2 PPP2CA PPP3CB PREP PREPL PRKACB PRKAR1A PRKAR2B PRKCE PRKCSH PRPS2 PRR14 PSMD14 PTPRN2 RAB11A RAB1A RAB22A RAB2A RAB39B RAB3A RAB3C RAB6A RAB6B RAB9B RABGAP1L RAD23B RAN RANBP6 RANBP9 RAPGEF2 RASA1 RBCK1 RBM18 REEP1 REEP5 REPS2 RFK RGS4 RGS7 RLIM RNF11 RNF175 RNF41 RNF6 RRAGA RTCA RTN1 RTN3 RTN4 RWDD2A SACM1L SAE1 SCAI SCAMP1 SCAMP5 SCG5 SCN2A SEC23A SEH1L SERPINI1 SGTB SH3BGRL2 SH3GL2 SKP1 SLC12A5 SLC16A14 SLC1A1 SLC25A14 SLC25A3 SLC25A32 SLC25A4 SLC25A40 SLC25A46 SLC27A1 SLC2A13 SLC30A9 SLC39A10 SLC4A1AP SLC6A15 SLC9A6 SLU7 SMIM43 SMYD3 SNAP25 SNAP91 SNRPN SNX10 SORBS3 SPIN1 SPRYD3 SSX2IP STAMBPL1 STAU2 STMN2 STRAP STXBP1 STXBP5L SUCLA2 SULT4A1 SUMO1 SV2B SVOP SYBU SYNJ1 SYP SYT13 SYT4 SZRD1 TADA1 TBC1D9 TCEAL1 TCEAL7 THOC7 THYN1 TIMM17A TLK1 TM2D2 TM2D3 TMEM14A TMEM178B TMEM183A TMEM65 TMEM70 TMOD2 TMX3 TMX4 TOMM20 TOPBP1 TRAPPC6B TRIM23 TRIM37 TRUB1 TSPAN13 TSPYL1 TSPYL4 TSPYL5 TUBA4A TUSC3 UBA5 UBE2K UBE2N UBE2QL1 UBE2T UBE2V2 UBE3C UBFD1 UBQLN1 UBR3 UCHL1 UCHL5 UGP2 UQCRC2 UQCRFS1 UQCRH USP14 VDAC1 VDAC2 VDAC3 VPS29 VPS35 VPS36 VSNL1 VTA1 WASF2 WDR47 WDR7 XK YPEL5 YWHAG YWHAH ZBTB11 ZCCHC24 ZDHHC17 ZFAND1 ZNF25 ZNF711 ZYG11B
Column: 41598_2020_79740_MOESM11_ESM.xlsx-network_hubGenes-Hub_gene_in_N1_module
Caption: AD samples. We identified 136 genes for each case (Supplementary Fig. 6; Supplementary Table **14**)  Supplementary Table 14

Genes (100): ABL1 ACSL3 ARFGEF2 ARHGAP20 ARHGEF1 ARL1 ASH2L ATP6AP1 ATXN10 BMPR2 BZW2 CCNC CCNDBP1 CNOT7 COPS2 COPS5 COPS7A CSNK2A1 CUL2 DLAT DNAJC19 DNAJC5 EID1 EXOC6 FAM20B FBXO3 FBXW4 GFPT1 GLOD4 GNL3 GSKIP HCCS HSPA13 IMMT IPO5 KIF3C KLHL12 KRAS MAD2L1 MAGEH1 MAP2K1 MAP3K11 MAVS MDH2 METAP1 MMADHC MOB4 MRPL35 NAA30 NCKAP1 NDUFB6 NDUFC2 NIPA2 PAK4 PLEKHB1 PMPCB PPP1R12A PPP1R2 PRKCSH PRR14 PTPRN2 RAB3A RAD23B RAN RASA1 RBCK1 RBM18 RNF11 RNF6 SACM1L SAE1 SCAMP5 SKP1 SLC1A1 SLC27A1 SLC6A15 SLU7 SMYD3 SORBS3 SPRYD3 STAMBPL1 STRAP SVOP SYP SZRD1 TADA1 TM2D2 TMEM183A TMEM65 TMOD2 TOPBP1 UBE3C UBFD1 UGP2 UQCRFS1 VPS29 WASF2 ZBTB11 ZCCHC24 ZFAND1
Column: 41598_2020_79740_MOESM11_ESM.xlsx-network_hubGenes-Gain_of_Hub_in_N1
Caption: AD samples. We identified 136 genes for each case (Supplementary Fig. 6; Supplementary Table **14**)  Supplementary Table 14

Paper: PMC7801680 (part 3 of 3)
